Gene lists read by software from the paper's tables and supplementary files (Rummagene). Names were converted to human gene symbols, whatever the organism studied; row order is not kept.

Genes (95): ADAR B2M BATF2 BST2 C1S CASP1 CASP8 CCRL2 CD47 CD74 CMPK2 CMTR1 CNP CSF1 CXCL10 CXCL11 DDX60 DHX58 EIF2AK2 ELF1 EPSTI1 GBP2 GBP4 GMPR HELZ2 HERC6 HLA-C IFI27 IFI30 IFI35 IFI44 IFI44L IFIH1 IFIT2 IFIT3 IFITM1 IFITM2 IFITM3 IL15 IL4R IL7 IRF1 IRF2 IRF7 IRF9 ISG15 ISG20 LAMP3 LAP3 LGALS3BP LPAR6 LY6E MOV10 MVB12A MX1 NCOA7 NMI NUB1 OAS1 OASL OGFR PARP12 PARP14 PARP9 PLSCR1 PNPT1 PROCR PSMA3 PSMB8 PSMB9 PSME1 PSME2 RIPK2 RNF31 RSAD2 RTP4 SAMD9 SAMD9L SELL SLC25A28 SP110 STAT2 TAP1 TDRD7 TMEM140 TRAFD1 TRIM14 TRIM21 TRIM25 TRIM26 TRIM5 TXNIP UBA7 UBE2L6 USP18
Column: jhi_20260018_tables3.xlsx-Gene_list_Figure_2E_left-Gene_list_of_RNAseq_Interferon_alpha_response_pathway_Figure_2E

Genes (136): ADAR APOL6 B2M BATF2 BST2 C1R CASP1 CASP4 CASP7 CASP8 CCL5 CD274 CD38 CFB CFH CIITA CMKLR1 CMPK2 CMTR1 CSF2RB DDX60 DHX58 EIF2AK2 EIF4E3 EPSTI1 FAS FCGR1A FGL2 FPR1 GBP4 GZMA HELZ2 HERC6 HLA-A HLA-B IFI27 IFI35 IFI44 IFI44L IFIH1 IFIT1 IFIT2 IFIT3 IFITM2 IFITM3 IFNAR2 IL10RA IL15 IL15RA IL18BP IL2RB IL4R IRF2 IRF5 IRF7 IRF9 ISG15 ISG20 ITGB7 JAK2 KLRK1 LAP3 LATS2 LCP2 LGALS3BP LY6E MT2A MVP MX1 MX2 MYD88 NAMPT NLRC5 NMI NOD1 NUP93 OAS2 OAS3 OASL OGFR P2RY14 PARP12 PARP14 PELI1 PFKP PLA2G4A PLSCR1 PML PSMB10 PSMB2 PSMB8 PSMB9 PSME1 PSME2 PTPN1 PTPN6 RBCK1 RIGI RIPK1 RNF213 RNF31 RSAD2 RTP4 SAMD9L SAMHD1 SECTM1 SELP SERPING1 SLAMF7 SLC25A28 SP110 SRI STAT1 STAT2 STAT3 TAP1 TAPBP TDRD7 TMT1B TNFAIP2 TNFSF10 TOR1B TRAFD1 TRIM14 TRIM21 TRIM25 TRIM26 TXNIP UBE2L6 UPP1 USP18 VAMP5 VAMP8 XAF1 ZBP1 ZNFX1
Column: jhi_20260018_tables3.xlsx-Gene_list_Figure_2E_right-Gene_list_of_RNAseq_Interferon_gamma_response_pathway_Figure_2E

Genes (62): B4GALT5 BCL2A1 BCL3 BCL6 CCL4 CCL5 CCND1 CCNL1 CEBPB CEBPD CFLAR CSF1 DENND5A DNAJB4 DRAM1 DUSP1 EGR1 EHD1 ETS2 F2RL1 FOS FUT4 GADD45A IER2 IER5 IFIH1 IFIT2 IFNGR2 IL15RA IL18 IRS2 JUN JUNB KLF2 KLF6 LDLR MAP2K3 MSC MXD1 NAMPT NFIL3 PLEK PLK2 PNRC1 PPP1R15A PTPRE RCAN1 RHOB RIGI SERPINE1 SLC2A3 SLC2A6 SNN TANK TAP1 TLR2 TNF TNFAIP2 TNFRSF9 TNIP2 TSC22D1 TUBB2A
Column: jhi_20260018_tables3.xlsx-Gene_list_Figure_S2E-Gene_list_of_RNAseq_TNFa_signaling_via_NF-κB_pathway_Figure_S2E

Genes (65): ADAR B2M BST2 CASP1 CASP8 CD47 CD74 CMPK2 DDX60 EIF2AK2 ELF1 EPSTI1 GBP2 GBP4 HLA-C IFI30 IFI35 IFI44 IFI44L IFIH1 IFIT2 IFIT3 IFITM1 IFITM3 IL15 IL4R IRF1 IRF2 IRF7 IRF9 ISG15 LAP3 LPAR6 MX1 NCOA7 NMI NUB1 OAS1 OGFR PARP12 PARP14 PARP9 PNPT1 PSMA3 PSMB8 PSMB9 PSME2 SAMD9 SAMD9L SLC25A28 SP110 STAT2 TAP1 TDRD7 TENT5A TMEM140 TRAFD1 TRIM14 TRIM21 TRIM25 TRIM26 TRIM5 TXNIP UBE2L6 WARS1
Column: jhi_20260018_tables3.xlsx-Gene_list_Figure_3E-1-Gene_list_of_scRNAseq_Interferon_alpha_response_in_CD14_Mono_Figure_3E

Genes (130): ADAR APOL6 ARID5B ARL4A B2M BANK1 BST2 BTG1 CASP1 CASP3 CASP4 CASP7 CASP8 CD38 CD74 CD86 CDKN1A CIITA CMPK2 CSF2RB DDX60 EIF2AK2 EIF4E3 EPSTI1 FAS FCGR1A FGL2 FPR1 GBP4 GCH1 HLA-A HLA-DMA ICAM1 IFI30 IFI35 IFI44 IFI44L IFIH1 IFIT2 IFIT3 IFITM3 IFNAR2 IL15 IL15RA IL4R IRF1 IRF2 IRF5 IRF7 IRF8 IRF9 ISG15 JAK2 LAP3 LATS2 LCP2 LYSMD2 MARCHF1 MTHFD2 MVP MX1 MX2 MYD88 NAMPT NCOA3 NFKB1 NFKBIA NLRC5 NMI NUP93 OAS2 OAS3 OGFR PARP12 PARP14 PDE4B PELI1 PIM1 PLA2G4A PML PNP PNPT1 PSMA2 PSMA3 PSMB10 PSMB2 PSMB8 PSMB9 PSME2 PTGS2 PTPN1 PTPN2 RAPGEF6 RBCK1 RIGI RIPK1 RNF213 SAMD9L SAMHD1 SECTM1 SLC25A28 SOCS3 SOD2 SP110 SPPL2A SRI ST3GAL5 ST8SIA4 STAT1 STAT2 STAT3 TAP1 TAPBP TDRD7 TNFAIP2 TNFAIP6 TNFSF10 TOR1B TRAFD1 TRIM14 TRIM21 TRIM25 TRIM26 TXNIP UBE2L6 VAMP5 VAMP8 WARS1 XAF1 ZNFX1
Column: jhi_20260018_tables3.xlsx-Gene_list_Figure_3E-2-Gene_list_of_scRNAseq_Interferon_gamma_response_in_CD14_Mono_Figure_3E

Genes (97): ADAR B2M BATF2 BST2 C1S CASP1 CASP8 CCRL2 CD47 CD74 CMPK2 CMTR1 CNP CSF1 CXCL10 CXCL11 DDX60 DHX58 EIF2AK2 ELF1 EPSTI1 GBP2 GBP4 GMPR HELZ2 HERC6 HLA-C IFI27 IFI30 IFI35 IFI44 IFI44L IFIH1 IFIT2 IFIT3 IFITM1 IFITM2 IFITM3 IL15 IL4R IL7 IRF1 IRF2 IRF7 IRF9 ISG15 ISG20 LAMP3 LAP3 LGALS3BP LPAR6 LY6E MOV10 MVB12A MX1 NCOA7 NMI NUB1 OAS1 OASL OGFR PARP12 PARP14 PARP9 PLSCR1 PNPT1 PROCR PSMA3 PSMB8 PSMB9 PSME1 PSME2 RIPK2 RNF31 RSAD2 RTP4 SAMD9 SAMD9L SELL SLC25A28 SP110 STAT2 TAP1 TDRD7 TENT5A TMEM140 TRAFD1 TRIM14 TRIM21 TRIM25 TRIM26 TRIM5 TXNIP UBA7 UBE2L6 USP18 WARS1
Column: jhi_20260018_tables3.xlsx-Gene_list_Figure_3E-3-Gene_list_of_scRNAseq_Interferon_alpha_response_in_CD16_Mono_Figure_3E

Genes (198): ADAR APOL6 ARID5B ARL4A AUTS2 B2M BANK1 BATF2 BPGM BST2 BTG1 C1R C1S CASP1 CASP3 CASP4 CASP7 CASP8 CCL2 CCL5 CCL7 CD274 CD38 CD40 CD69 CD74 CD86 CDKN1A CFB CFH CIITA CMKLR1 CMPK2 CMTR1 CSF2RB CXCL10 CXCL11 CXCL9 DDX60 DHX58 EIF2AK2 EIF4E3 EPSTI1 FAS FCGR1A FGL2 FPR1 GBP4 GCH1 GPR18 GZMA HELZ2 HERC6 HIF1A HLA-A HLA-B HLA-DMA HLA-DQA1 HLA-DRB1 HLA-G ICAM1 IDO1 IFI27 IFI30 IFI35 IFI44 IFI44L IFIH1 IFIT1 IFIT2 IFIT3 IFITM2 IFITM3 IFNAR2 IL10RA IL15 IL15RA IL18BP IL2RB IL4R IL6 IL7 IRF1 IRF2 IRF4 IRF5 IRF7 IRF8 IRF9 ISG15 ISG20 ISOC1 ITGB7 JAK2 KLRK1 LAP3 LATS2 LCP2 LGALS3BP LY6E LYSMD2 MARCHF1 MT2A MTHFD2 MVP MX1 MX2 MYD88 NAMPT NCOA3 NFKB1 NFKBIA NLRC5 NMI NOD1 NUP93 OAS2 OAS3 OASL OGFR P2RY14 PARP12 PARP14 PDE4B PELI1 PFKP PIM1 PLA2G4A PLSCR1 PML PNP PNPT1 PSMA2 PSMA3 PSMB10 PSMB2 PSMB8 PSMB9 PSME1 PSME2 PTGS2 PTPN1 PTPN2 PTPN6 RAPGEF6 RBCK1 RIGI RIPK1 RIPK2 RNF213 RNF31 RSAD2 RTP4 SAMD9L SAMHD1 SECTM1 SELP SERPING1 SLAMF7 SLC25A28 SOCS1 SOCS3 SOD2 SP110 SPPL2A SRI SSPN ST3GAL5 ST8SIA4 STAT1 STAT2 STAT3 STAT4 TAP1 TAPBP TDRD7 TNFAIP2 TNFAIP3 TNFAIP6 TNFSF10 TOR1B TRAFD1 TRIM14 TRIM21 TRIM25 TRIM26 TXNIP UBE2L6 UPP1 USP18 VAMP5 VAMP8 VCAM1 WARS1 XAF1 XCL1 ZBP1 ZNFX1
Column: jhi_20260018_tables3.xlsx-Gene_list_Figure_3E-4-Gene_list_of_scRNAseq_Interferon_gamma_response_in_CD16_Mono_Figure_3E

Paper: PMC13715549
